Paper: PMC6875290
Source: Rummagene, which extracts columns of genes from supplementary tables. Genes are given as human symbols even where the study used another organism, and not in the table's order.

Column: ECAM2019-9857683.nxml--Gene_name
Genes (5): GAPDH HMGB1 TNF IL1B ARHGEF7
